Source: Rummagene, which extracts columns of genes from supplementary tables. Genes are given as human symbols even where the study used another organism, and not in the table's order.

Genes (10): ANK3, CD44, CGN, CHGA, DQX1, ELAPOR1, IGF2BP2, IGF2BP3, PABPC1L, RPL22L1
Column: jcav11p6591.nxml--A_10-DERBPs-based_signature_for_OS; jcav11p6591.nxml--Unnamed_1
Caption: patients, we continued to implement univariable Cox regression analysis with the p-value of <0.05 (n=45**1**)  Detailed information on DERBPs for constructing the prognostic signatureENSG_IDENSG00000151150ENSG00000026508ENSG00000143375ENSG00000100604ENSG00000144045ENSG00000073792ENSG00000136231ENSG00000101104ENSG00000116299ENSG00000163584

Paper: PMC7545679
